Paper: PMC8661536
Source: Rummagene, which extracts columns of genes from supplementary tables. Genes are given as human symbols even where the study used another organism, and not in the table's order.

Column: Table4.xlsx-Table_S4-Unnamed_2
Caption: Click here for additional data file
Genes (51): ACAN, AGRN, ANXA2, COL15A1, COL17A1, COL18A1, COL28A1, COL2A1, COL4A1, COL4A2, COL4A5, COL4A6, COL5A1, COL7A1, COL8A1, EFEMP2, FBN1, FN1, FRAS1, FREM1, FREM2, HMCN1, HMCN2, HSPG2, LAMA2, LAMA3, LAMA4, LAMA5, LAMB1, LAMB2, LAMB3, LAMB4, LAMC1, LAMC2, LAMC3, LOXL1, MATN2, MMRN2, NID1, NID2, NPNT, SERPINF1, SPARC, TGFBI, THBS2, THBS4, TIMP3, TNC, VTN, VWA1, VWA2

Column: Table3.xlsx-Table_S3-Unnamed_2; Table2.xlsx-Table_S2-Unnamed_1
Caption: Click here for additional data file
Genes (263): A2M, A2ML1, ABI3BP, ACAN, ADAMTSL1, ADAMTSL4, ADIPOQ, AEBP1, AGRN, AGT, AMBP, ANGPTL2, ANGPTL5, ANXA1, ANXA11, ANXA2, ANXA3, ANXA4, ANXA5, ANXA6, ANXA7, ANXA8, ASPN, BGN, C17orf58, C1QA, C1QB, C1QC, C1QTNF2, C1QTNF7, CCL18, CCL21, CCL28, CCN5, CD109, CILP, CLEC11A, COCH, COL10A1, COL11A1, COL12A1, COL14A1, COL15A1, COL16A1, COL17A1, COL18A1, COL1A1, COL1A2, COL21A1, COL28A1, COL2A1, COL3A1, COL4A1, COL4A2, COL4A5, COL4A6, COL5A1, COL5A2, COL5A3, COL6A1, COL6A2, COL6A3, COL6A5, COL6A6, COL7A1, COL8A1, COLEC12, CPN2, CSPG4, CST6, CSTB, CTHRC1, CTSB, CTSC, CTSD, CTSG, CTSK, CTSV, CTSZ, CXCL12, CXCL14, DCN, DPT, ECM1, ECM2, EFEMP1, EFEMP2, ELN, EMILIN1, EMILIN2, EMILIN3, F10, F12, F13A1, F2, F9, FBLN2, FBLN5, FBLN7, FBN1, FBN2, FBN3, FGA, FGB, FGG, FGL2, FMOD, FN1, FNDC1, FRAS1, FREM1, FREM2, GPC4, HAPLN1, HAPLN3, HCFC1, HMCN1, HMCN2, HPX, HRG, HSPG2, HTRA1, IGFALS, ITIH1, ITIH2, ITIH3, ITIH4, ITIH5, KNG1, LAMA2, LAMA3, LAMA4, LAMA5, LAMB1, LAMB2, LAMB3, LAMB4, LAMC1, LAMC2, LAMC3, LGALS1, LGALS3, LGALS7, LMAN1, LOX, LOXL1, LPA, LRG1, LTBP1, LTBP4, LUM, MATN2, MATN4, MEGF6, MFAP2, MFAP4, MFAP5, MFGE8, MGP, MMP12, MMP14, MMP19, MMP2, MMRN1, MMRN2, MXRA5, NGLY1, NID1, NID2, NPNT, OGN, OMD, P3H1, P3H3, P4HA1, P4HA2, PAPLN, PCOLCE, PLG, PLOD1, PLOD3, PLXDC2, PLXNB2, PODN, POSTN, PRELP, PRG2, PRG3, PRG4, PXDN, PZP, S100A1, S100A10, S100A11, S100A13, S100A14, S100A16, S100A2, S100A3, S100A4, S100A6, S100A7, S100A8, S100A9, S100B, SBSPON, SDC1, SERPINA1, SERPINA12, SERPINA3, SERPINA4, SERPINA5, SERPINA6, SERPINB1, SERPINB12, SERPINB2, SERPINB3, SERPINB4, SERPINB5, SERPINB6, SERPINB7, SERPINB8, SERPINB9, SERPINC1, SERPIND1, SERPINE2, SERPINF1, SERPINF2, SERPING1, SERPINH1, SFRP2, SLIT3, SLPI, SNED1, SPARC, SPON1, SRPX, SRPX2, TCHH, TGFB1, TGFBI, TGM1, TGM2, TGM3, TGM5, THBS2, THBS3, THBS4, THSD4, TIMP3, TINAGL1, TNC, TNFSF13, TNXB, TSPEAR, VCAN, VEGFB, VIT, VTN, VWA1, VWA2, VWA5A, VWF
